Paper: PMC4441988
Source: Rummagene, which extracts columns of genes from supplementary tables. Genes are given as human symbols even where the study used another organism, and not in the table's order.

Column: IJI2015-734857.nxml--Cytokine
Caption: diabetes were built for EGF, VEGF, IL4, IL5, and IL13. Results are shown in **Table 3**  Results for the additional model built for EGF, VEGF, IL4, IL5, and IL13. This model included SAPS 3 score, BMI, gender, pulmonary source, and presence of diabetes. Estimates (SE) values are as follows: ∗163.75 (67.80); †150.95 (69.41); ‡−20.23 (7.00)EGFVEGFIL4IL5IL13
Genes (5): EGF, IL13, IL4, IL5, VEGFA
